Source: Rummagene, which extracts columns of genes from supplementary tables. Genes are given as human symbols even where the study used another organism, and not in the table's order.

Genes (13): UBTF, COL9A1, SHANK2, HPD, HERC3, CLMN, FMNL2, MUC4, PCDHB11, HDAC4, FKBP5, RWDD2B, CRISP2
Column: 41598_2024_Article_65027.nxml-Table_1-Genes

Paper: PMC11190195
